Source: Rummagene, which extracts columns of genes from supplementary tables. Genes are given as human symbols even where the study used another organism, and not in the table's order.

Genes (16): AKAP12, ANKDD1A, CLPX, COBLL1, DMBT1, DNAJC3, GALK2, ITGA7, KIF27, LRBA, POLI, RCL1, RTN4, SETBP1, SVIL, TPD52
Column: fonc-12-927810.nxml--GeneSymbol
Caption: network. The 10 hyper-up and 14 hypo-down circRNAs are listed in Table 3 and **Table 4**  The 14 hypomethylated and downregulated genesKLRC2XLOC_031263G024201SETBP1MMP28FMN2EIF4E3NAV1SIPA1L2ZNF644MICU3RUNX1T1RLN1GSE61474_TCONS_00326176

Genes (11): EIF4E3, FMN2, KLRC2, MICU3, MMP28, NAV1, RLN1, RUNX1T1, SETBP1, SIPA1L2, ZNF644
Column: fonc-12-927810.nxml--Gene_Symbol

Paper: PMC9437624
